Paper: PMC9894241 (part 3 of 4)
Gene lists read by software from the paper's tables and supplementary files (Rummagene). Names were converted to human gene symbols, whatever the organism studied; row order is not kept.

Column: pnas.2211429119.sd05.xlsx-G4_REST-Dataset_S6_Differentially_expressed_genes_in_G1-G8
Caption: Dataset S05 (XLSX)  Click here for additional data file
Genes (1226): AADAT, AASS, ABCB1, ABCC6, ABHD17C, ABI2, ABO, ABR, ABTB3, ACCS, ACE, ACKR2, ACOT4, ACP6, ACSBG1, ACSS2, ACVR2B, ACY3, ADAM8, ADAMTS1, ADAMTS14, ADAMTS2, ADAMTS3, ADAMTS5, ADAMTS7, ADAMTSL4, ADCY2, ADCY6, ADCY9, ADD2, ADGRA2, ADGRB1, ADGRD2, ADGRG1, ADGRG3, ADGRG6, ADPRHL1, ADRB1, AFDN, AGAP3, AGR2, AGXT, AHNAK2, AHSP, AIF1L, AIFM3, AK5, AKAP6, ALAS2, ALDH2, ALDH3A2, ALDOC, ALOX5, ALS2CL, AMZ1, ANK1, ANK3, ANKRD18A, ANKRD50, ANO5, ANO7, ANO8, ANXA2, ANXA5, ANXA8, AOX1, AP1S3, AP5B1, APBA1, APBA2, APOC1, APP, AQP3, AR, ARAP3, ARC, ARHGAP21, ARHGAP22, ARHGAP32, ARHGEF5, ARL4D, ARMCX1, ARPIN, ARPP21, ASAP2, ASGR1, ASIC1, ASPNAT, ASS1, ATN1, ATP10A, ATP13A4, AVPI1, AZU1, B3GNT7, B4GALT6, BAALC, BACE1, BACE2, BAG3, BAHCC1, BAIAP2, BAMBI, BANK1, BASP1, BCL6B, BCL9, BEND6, BEST1, BEX1, BEX2, BHLHE22, BHLHE40, BIK, BMP3, BMPR1B, BMPR2, BST1, BTBD19, C19orf81, C1QTNF4, C2, C3AR1, C3orf80, C8orf88, CA3, CACHD1, CACNA2D4, CACNB1, CACNB3, CACNB4, CACNG8, CALCRL, CALN1, CAMK1D, CAPN14, CAPN2, CAPN5, CARD9, CASKIN2, CASP6, CAVIN1, CAVIN2, CBX2, CCDC106, CCDC112, CCDC149, CCDC152, CCDC170, CCDC175, CCDC24, CCDC3, CCDC57, CCDC8, CCL1, CCL20, CCN3, CCNA1, CCSER1, CD109, CD177, CD1C, CD200, CD244, CD276, CD34, CD36, CD38, CD4, CD48, CD52, CD7, CD84, CD9, CD96, CDC42BPA, CDC42BPB, CDCA7, CDH2, CDH26, CDH4, CDH9, CDK15, CDK18, CDKL5, CDKN1A, CDKN2A, CEACAM19, CEBPA, CEBPE, CELSR1, CEP170B, CERS1, CERS4, CES1, CES3, CETP, CFAP46, CFAP47, CFD, CFI, CGREF1, CHD7, CHI3L1, CHIC1, CHPF, CHRM3, CHRNA6, CHST12, CIBAR1, CIITA, CILP2, CIMAP1B, CIMIP2B, CITED4, CLC, CLCF1, CLDN10, CLDN9, CLEC11A, CLEC2L, CLEC4D, CLEC4E, CLIC2, CLIP2, CLMB, CLTCL1, CLU, CMPK2, CMTM8, CNN3, CNNM1, CNRIP1, CNTN1, COCH, COL14A1, COL27A1, COL4A5, COL5A1, COL6A1, COLEC12, CORO2A, CPA3, CPD, CPED1, CPNE2, CPNE7, CPNE8, CPXM1, CRACD, CRIP2, CRISP3, CROCC2, CRYBG3, CRYGD, CSF2RB, CSPG4, CSRP1, CSRP2, CST3, CSTA, CSTB, CTDSPL, CTNNA1, CTSE, CTSG, CTSW, CTTNBP2NL, CXCL1, CXCL8, CYFIP1, CYP27A1, CYP2S1, CYP46A1, CYP4F2, CYP7B1, CYSLTR2, CYSTM1, CYTL1, CYYR1, DACH1, DAGLA, DCHS1, DCLK2, DCN, DDIT4L, DDO, DDR1, DEFB1, DEPP1, DEPTOR, DGAT2, DGKG, DGKH, DHRS3, DIRAS3, DIXDC1, DLC1, DLG4, DLG5, DLGAP3, DMXL2, DNAJC12, DNM1, DNTT, DOC2A, DOC2B, DOCK1, DOCK6, DPPA4, DPYSL3, DRAM1, DSC2, DSG2, DST, DTNA, DTX3, DUSP4, DUSP5, DUSP6, DYNAP, DYNC2H1, DZIP1, EBF4, ECHDC2, ECM1, EEF1A2, EFCC1, EGR1, EGR2, EGR3, EHD2, EHD3, EHD4, EIF1AY, EIF5A2, ELANE, ELN, EMID1, EMILIN1, EMILIN2, EMP1, ENO2, EPB41L2, EPB42, EPCIP, EPHB3, EPN2, EPOP, EPS8, EPS8L1, EREG, ESAM, ESPN, ESPNL, ETV5, EVC, EVC2, EVPL, EXT1, EYA1, F13A1, F3, F5, FAM110A, FAM124A, FAM171A1, FAM171B, FAM178B, FAM20C, FAM221A, FAM43A, FAT1, FBLN2, FBN2, FCAR, FCHSD1, FGD5, FGF13, FGFRL1, FHL1, FKBP10, FKBP9, FLNC, FLT4, FOSB, FOSL1, FOSL2, FOXC1, FRMD3, FRMD6, FSCN1, FZD2, FZD6, FZD7, G0S2, GABBR1, GABRE, GABRR1, GALC, GALNT5, GAREM2, GARNL3, GATA1, GATM, GBP2, GCAT, GFI1, GFI1B, GGT7, GIPR, GLB1L, GLB1L2, GLIS3, GLP1R, GLYATL1, GMPR, GNA11, GNA12, GNG11, GNPDA1, GOLGA6L7, GP6, GPA33, GPAT3, GPC1, GPC4, GPC6, GPR153, GPR157, GPR162, GPR173, GPR174, GRAMD1B, GRAMD4, GRB10, GRIN2D, GRIP1, GRN, GSAP, GSDME, GSG1L, GSTM2, GSTM3, GTF3C5, GYPB, GYPC, H1-0, H2AC25, HAL, HBA1, HBA2, HBB, HBD, HBEGF, HBG1, HBG2, HBQ1, HCAR2, HCAR3, HDC, HDGFL3, HDX, HENMT1, HGF, HHIP, HIP1, HIPK2, HLA-DOA, HLA-DPA1, HLA-DPB1, HLA-DRB1, HLA-DRB5, HMGA2, HNMT, HOMER3, HOPX, HOXA1, HOXA10, HOXA11, HOXA2, HOXA3, HOXA4, HOXA5, HOXA6, HOXA7, HOXA9, HOXB2, HOXB3, HOXB4, HOXB5, HOXB6, HOXB7, HOXB8, HOXB9, HPGD, HPGDS, HS3ST4, HSD3B7, HSH2D, HSPA4L, HSPB1, HTRA3, HVCN1, ICA1, ID1, IFITM3, IGF2R, IGFBP2, IGFBP4, IGLL1, IGSF9, IGSF9B, IKZF2, IL12RB2, IL13RA1, IL2RA, IL2RG, IL40, IL4R, ILDR2, INAVA, INPP5J, IQSEC2, IQSEC3, IRF6, IRS2, IRX1, IRX3, IRX5, ITGA11, ITGA2, ITGA2B, ITGA3, ITGA7, ITGA9, ITGAV, ITGB5, ITM2A, ITPRIPL2, JAG1, JAM3, JCAD, JHY, JPH4, JUN, JUP, KAZN, KBTBD11, KCNA6, KCNC3, KCNE3, KCNH2, KCNH8, KCNJ11, KCNK5, KCNMB4, KCNQ1, KCTD17, KDM5D, KEL, KIF16B, KIF17, KIRREL1, KLC2, KLF1, KLF2, KLF4, KLF9, KLHDC8B, KLHL13, KLHL17, KLHL33, KRT13, KRT17, KRT18, KRT23, KRT8, L3MBTL3, L3MBTL4, LAMB2, LAMC1, LAMC3, LAMP5, LAPTM4B, LAT2, LCT, LDLR, LDLRAD3, LDLRAD4, LEF1, LGALS3BP, LGR4, LGSN, LHFPL2, LHFPL6, LIMS2, LIN7A, LIPC, LMNA, LMO4, LMTK1, LMTK3, LMX1B, LONRF3, LOXHD1, LOXL1, LOXL4, LPAR1, LPAR3, LPAR4, LPAR6, LPO, LRATD2, LRFN3, LRG1, LRMDA, LRP12, LRP6, LRRC28, LRRC3, LTBP1, LTBP4, LY86, LY9, LYPD6B, LYST, MACC1, MACROH2A2, MAEL, MAFF, MAGI2, MAMDC2, MAN1A1, MANSC1, MAOA, MAP1LC3A, MAP3K15, MAP3K20, MAP3K5, MAP3K6, MAP3K8, MAPK11, MARVELD1, MARVELD2, MAS1, MATN2, MATN4, MCTP1, MCTP2, MDGA1, MDK, MEAK7, MECOM, MED12L, MEIS1, MELTF, MEST, METRN, MEX3A, MEX3B, MEX3D, MFAP4, MFSD2A, MFSD2B, MFSD6L, MGAT3, MGLL, MICU3, MKRN3, MME, MMEL1, MMP14, MMP15, MMP17, MMP19, MMP2, MNDA, MORN4, MPIG6B, MPO, MPP2, MPP3, MPP7, MPV17L, MPZL1, MPZL2, MRAS, MS4A3, MSLN, MSRB1, MSS51, MT1E, MT1F, MT1X, MTA3, MTARC1, MTARC2, MUC19, MUC4, MXRA7, MYBPH, MYCN, MYCT1, MYEF2, MYL4, MYL9, MYO18B, MYO1C, MYO7B, MYRF, NAALADL1, NAALADL2, NACC2, NAMPT, NAV1, NCF1, NCR3LG1, NDFIP1, NDN, NDRG2, NECAB1, NECTIN1, NEGR1, NFAM1, NHERF2, NHSL1, NHSL3, NID1, NINJ1, NKAIN2, NKD1, NKD2, NKX2-3, NKX3-1, NLRP1, NOD2, NOG, NOTCH3, NOXA1, NPAS1, NPDC1, NPR3, NPTX1, NPTX2, NR6A1, NRBP2, NRG1, NRG4, NRGN, NSMF, NT5C3B, NUDT10, OBSCN, OBSL1, OCLN, OLFML2A, OPLAH, OSBPL1A, OSBPL6, P2RX5, P2RY1, P2RY2, P3H3, P4HA2, PACSIN1, PADI2, PAK6, PALD1, PALM, PALM2AKAP2, PAPLN, PAQR8, PAQR9, PARD3, PARD6A, PAWR, PBX1, PBX3, PC, PCBP4, PCCA, PCDH10, PCDH9, PCOLCE2, PDGFRB, PDXK, PDZD7, PEAR1, PER1, PHACTR3, PHETA2, PHGDH, PHKA1, PHLDA1, PHLDB1, PIEZO2, PIK3R6, PIR, PKLR, PKN3, PKP2, PLAAT3, PLAAT4, PLAUR, PLCD1, PLCD3, PLD4, PLEKHA6, PLEKHG4, PLEKHG4B, PLEKHG5, PLIN5, PLK3, PLPP3, PLPPR3, PLXNC1, PM20D2, PMEPA1, PNMA8B, PNMT, PNPLA1, POU4F1, PPA1, PPARG, PPARGC1A, PPDPF, PPDPFL, PPFIA3, PPFIBP1, PPP1R14A, PPP1R27, PPP1R9A, PRAME, PRDM16, PREX2, PRF1, PRICKLE1, PRKCA, PRKCZ, PROM1, PROS1, PRR15, PRR16, PRR5L, PRRG1, PRRG4, PRSS21, PRTFDC1, PRTN3, PRXL2A, PSRC1, PTGER1, PTGER3, PTGFRN, PTGIR, PTGR1, PTGS1, PTH2R, PTK2, PTK6, PTMS, PTP4A3, PTPN14, PTPRF, PTPRG, PTPRH, PTPRM, PTPRS, PTPRU, PTX3, PTX4, PVR, PXDC1, PXDN, PYCR1, PYHIN1, RAB13, RAB33A, RAB34, RAB38, RAB44, RAB7B, RAC3, RAMP1, RASAL2, RASGRF1, RASSF8, RBFOX2, RBPMS, RBPMS2, RCOR2, RELL2, RELN, RET, REXO5, RGCC, RHBDF1, RHBDL3, RHOB, RHOBTB3, RHOC, RHPN1, RIN1, RIN2, RIPOR3, RNF144B, RNF217, ROBO3, ROBO4, RRAS, RSAD2, RTL8A, RTL8B, RTL8C, RTN1, RTN2, RTN4R, RUBCNL, RUNX1, RUNX1T1, RUSC2, RXFP1, S100A10, S100A16, S100B, S100Z, SACK1A, SACK1G, SACK1H, SAGE1, SAMD11, SAMD13, SAPCD2, SARM1, SCARA3, SCG2, SCHIP1, SCN3B, SCN9A, SCRN1, SDSL, SEL1L3, SELENBP1, SELENOP, SEMA3A, SEMA3F, SEMA4C, SEMA6B, SERINC2, SERPINB10, SERPINF1, SERPING1, SERPINH1, SERTM2, SETD7, SEZ6L, SEZ6L2, SFXN3, SGCB, SGMS2, SH2B2, SH3BP4, SH3RF3, SH3TC2, SHANK1, SHD, SHROOM4, SHTN1, SIDT1, SIGLEC10, SIGLEC8, SIRPA, SKI, SKIDA1, SLAIN1, SLC14A1, SLC16A1, SLC16A2, SLC22A15, SLC22A31, SLC24A3, SLC25A23, SLC26A6, SLC27A6, SLC28A3, SLC29A2, SLC2A3, SLC2A5, SLC2A8, SLC2A9, SLC35E4, SLC35F2, SLC35G1, SLC36A4, SLC40A1, SLC44A4, SLC4A1, SLC4A11, SLC52A3, SLC5A5, SLC6A12, SLC7A2, SLC7A8, SLC8A3, SLITRK4, SLITRK5, SMAD6, SMAD7, SMARCD3, SMCO4, SMIM1, SMIM10, SMIM24, SMO, SNAI1, SNCAIP, SNX10, SNX33, SOCS1, SOFU1, SORBS3, SORCS1, SORCS2, SORL1, SORT1, SOX13, SOX18, SP140, SPAG16, SPATS2L, SPINDOC, SPIRE1, SPOCK3, SPON1, SPR, SPRED1, SPRED2, SPRY1, SPRY4, SPTA1, SPTBN2, SRGAP3, SSC5D, ST18, ST6GALNAC2, ST7, ST8SIA1, ST8SIA6, STAM, STAP1, STAR, STARD4, STARD8, STK32B, STK33, STOX2, STX1A, STX2, STXBP1, STYXL2, SUCLG2, SUCNR1, SULF2, SULT1C4, SVOPL, SYCP2, SYCP2L, SYDE1, SYNE3, SYNPO, SYT17, SYTL4, TAFA5, TAMALIN, TANC1, TBC1D12, TBC1D8B, TBL1X, TBL1Y, TBX1, TCEAL3, TCEAL9, TCF15, TCN2, TDRD9, TEAD4, TESC, TESPA1, TFCP2L1, TFR2, THRB, TIFAB, TLCD3A, TLCD5, TLR4, TLR5, TM4SF1, TM6SF1, TMEM121B, TMEM14A, TMEM163, TMEM231, TMEM45A, TMEM52B, TMEM8B, TMEM9, TMEM92, TMIGD2, TMOD1, TMT1B, TMTC2, TNFAIP2, TNFSF12, TNFSF13B, TNFSF14, TNFSF9, TNNT1, TNNT3, TNS3, TOM1L1, TP53I11, TP53INP1, TP53INP2, TPD52, TPM2, TPO, TPPP, TPPP3, TPST1, TRAT1, TREM1, TREM2, TRERF1, TRH, TRIB1, TRIB2, TRIB3, TRIM32, TRIM46, TRIP10, TRMT9B, TRO, TRPM4, TRPS1, TSHZ3, TSLP, TSPAN13, TSPAN7, TSPO, TTC12, TTC28, TTC9, TTLL7, TUBA4A, TUBAL3, TUBB6, TUSC1, TYMP, TYRO3, UAP1, UBTD1, UGGT2, UGT2B11, UGT2B28, ULBP1, ULBP3, UMODL1, UNC13B, UNC5B, USP2, USP27X, USP9Y, UST, UTY, VANGL1, VAV2, VDR, VIPR1, VLDLR, VNN1, VPREB1, VSIG2, VSTM4, VWA7, VWF, WNT11, WNT7B, WT1, WWC3, XK, ZBED2, ZBED3, ZBTB16, ZBTB47, ZC3H12A, ZCCHC14, ZDHHC11B, ZDHHC15, ZFP3, ZFP57, ZFPM1, ZFY, ZFYVE9, ZMAT3, ZNF112, ZNF185, ZNF205, ZNF215, ZNF311, ZNF334, ZNF385C, ZNF385D, ZNF415, ZNF462, ZNF503, ZNF521, ZNF595, ZNF608, ZNF697, ZNF704, ZNF711, ZNF793, ZNF90, ZNRF3, ZSCAN23

Column: pnas.2211429119.sd05.xlsx-G6_REST-Dataset_S6_Differentially_expressed_genes_in_G1-G8
Caption: Dataset S05 (XLSX)  Click here for additional data file
Genes (1299): AADAT, ABCA13, ABCB1, ABCC1, ABCC3, ABI3, ABO, ABR, ACOXL, ACP3, ACR, ACSL1, ACSM1, ACSM3, ACVRL1, ADA, ADA2, ADAM22, ADAM23, ADAMTS14, ADAMTS2, ADAMTS3, ADAMTS5, ADAMTSL2, ADAP1, ADAP2, ADARB2, ADCY6, ADCY9, ADGRA2, ADGRA3, ADGRD1, ADGRG6, ADGRL2, ADGRL3, ADH6, ADM, ADRA2A, AEBP1, AFAP1L1, AFDN, AFF2, AGTRAP, AHNAK, AHR, AIF1L, AIM2, AKR1C3, AKT3, ALDH2, ALDH3A2, ALDH5A1, ALDH7A1, ALOX5AP, ALS2, AMN, AMOT, ANGPT1, ANKRD33B, ANKRD63, ANXA2, ANXA5, AOAH, AP1S2, AP1S3, AP5B1, APBB1, APOA2, APOBEC3A, APP, AQP9, AR, ARAP3, AREG, ARHGAP23, ARHGAP26, ARHGAP31, ARHGAP5, ARHGEF10L, ARHGEF11, ARHGEF17, ARL4C, ARPP21, ARSG, ARTN, ARVCF, ASB2, ASB9, ASGR1, ASGR2, ASPHD2, ATP1B1, ATP7B, AVPR1A, AVPR1B, B3GALNT1, B3GNT7, B4GALT6, BAALC, BAG3, BASP1, BATF2, BCAT1, BCL11A, BCL2L10, BCL2L11, BCL6, BCR, BEND5, BEST1, BIVM, BMAL1, BMP2, BMP3, BMP8B, BMPR1A, BSPRY, BST1, C16orf96, C19orf38, C1QA, C1QB, C1QC, C1QTNF3, C1QTNF4, C1orf162, C1orf54, C2, C3, C3orf80, C5AR1, C9orf43, C9orf72, CABLES1, CACNA1C, CACNA1H, CACNA2D3, CACNA2D4, CACNB1, CADM1, CALN1, CAMK1, CAMK2D, CAPG, CAPN11, CAPN14, CAPN2, CAPN5, CARD14, CARMIL2, CASP1, CASP6, CAST, CAV2, CAVIN1, CAVIN3, CBFA2T3, CBX2, CC2D2A, CCDC102A, CCDC169, CCDC170, CCDC171, CCDC188, CCL2, CCL20, CCL22, CCL23, CCL3, CCL3L1, CCL4, CCL4L2, CCND2, CCR1, CCR2, CCR5, CD101, CD14, CD163, CD163L1, CD180, CD1D, CD200, CD244, CD276, CD300C, CD300E, CD300LB, CD34, CD36, CD4, CD69, CD70, CD74, CD86, CD93, CD96, CDA, CDC42EP1, CDC42EP3, CDCA7, CDCA7L, CDH23, CDH9, CDK14, CDK15, CDK20, CDK6, CDKN1A, CDKN1C, CDKN2B, CEBPB, CECR2, CEL, CELSR1, CELSR2, CEP15, CEP70, CES1, CES4A, CFP, CGNL1, CHCHD10, CHD7, CHST15, CILP2, CIMAP1B, CIMAP1C, CIROZ, CKAP4, CLCN1, CLCN5, CLDN10, CLDN23, CLEC10A, CLEC14A, CLEC4A, CLEC4E, CLEC7A, CLIP3, CLSTN2, CLTCL1, CMBL, CNKSR3, CNRIP1, COL14A1, COL24A1, COL8A2, COL9A2, COPZ2, COTL1, COXFA4L3, CPA3, CPEB2, CPM, CPNE8, CPQ, CPVL, CPXM1, CRACD, CREB5, CRHBP, CRIM1, CRIP1, CRIP3, CRISPLD1, CRTAM, CRYBG3, CRYGD, CSPG4, CST3, CSTA, CTSB, CTSD, CTSH, CTSL, CTSS, CTSV, CTSZ, CUEDC1, CX3CR1, CXCL10, CXCL16, CXCL3, CXCR2, CXXC5, CYB5R2, CYBB, CYP1B1, CYP27A1, CYP2E1, CYP4F11, CYP4F2, CYRIA, CYSTM1, CYTH4, CYTL1, DAAM2, DACT3, DAPK1, DCBLD1, DDX60L, DENND11, DEPDC7, DEPTOR, DES, DGAT2, DHRS9, DIPK1B, DKK2, DLC1, DLK1, DLX4, DNAJB5, DNAJC5B, DNM1, DNMT3B, DNTT, DOC2A, DOCK10, DOK2, DOK4, DPP10, DPY19L2, DPYSL2, DSE, DTNA, DTX4, DUSP14, DYRK3, DYTN, EBPL, EEF1A2, EFHC2, EGFL7, EGR2, EHD2, EHD3, EHD4, ELANE, ELOVL3, EMID1, ENPP3, EPB41L3, EPCAM, EPDR1, EPHB3, EPS8L1, EPX, ERG, ERVFRD-1, ETV7, EVI2A, EVI5, EVPL, EXT1, F12, F2R, F2RL1, FAM107B, FAM110B, FAM124B, FAM131B, FAM151B, FAM171A1, FAM180B, FAM20C, FAM227A, FANK1, FBP1, FCER1A, FCER1G, FCER2, FCGR1A, FCGR2A, FCGR2B, FCGRT, FCN1, FEZ1, FFAR2, FGD2, FGD4, FGF17, FGL2, FGR, FLT4, FLVCR2, FN1, FNBP1L, FOLR2, FPR1, FRAT1, FSCN1, FSIP2, FUCA1, FUT1, FXYD6, FZD2, FZD8, G0S2, GAA, GABBR1, GABRA4, GADD45B, GALM, GALNT14, GAS2L3, GASK1B, GATA2, GCSAML, GFI1B, GGT5, GIMAP4, GIPC3, GIPR, GLDN, GLT1D1, GNA14, GNA15, GNAI1, GNG7, GNGT2, GOLGA8M, GPA33, GPBAR1, GPC2, GPC6, GPNMB, GPR12, GPR132, GPR137B, GPR174, GPR35, GPR84, GPR85, GPRIN1, GPSM1, GRAMD1B, GRB10, GRIK5, GRIN2D, GRN, GSDME, GUCY1A1, GUCY1B1, GUCY2C, GYPC, H2AC25, H2AJ, H3-7, HACD1, HCAR3, HCK, HDAC9, HDC, HEG1, HELZ2, HES1, HEXB, HGF, HHIP, HHIPL1, HIVEP3, HK3, HLA-DMB, HLA-DPA1, HLA-DQA1, HLA-DQA2, HLA-DQB1, HLA-DQB2, HLA-DRA, HLA-DRB1, HLA-DRB5, HLA-F, HMOX1, HMSD, HMX2, HMX3, HNMT, HNRNPLL, HOPX, HOXA10, HOXA11, HOXA2, HOXA3, HOXA4, HOXA5, HOXA6, HOXA7, HOXA9, HOXB5, HOXB6, HOXB7, HPGD, HPGDS, HRC, HRH1, HRH2, HSD11B1, HSPA6, HSPG2, HTATIP2, HTR7, HVCN1, ICAM5, IER3, IFI30, IFITM10, IFNGR2, IGF1R, IGF2R, IGFBP2, IGLL1, IGSF6, IKZF2, IL10RA, IL12RB1, IL13RA1, IL17RA, IL17RE, IL1RN, IL22RA2, IL31RA, IL33R, IL4I1, IL5RA, INAVA, INKA1, IPCEF1, IQSEC2, IQSEC3, IRAK1BP1, IRF8, IRGM, IRX1, ISYNA1, ITGA6, ITGA7, ITGA9, ITGAL, ITGAM, ITGAX, ITGB2, ITGB7, ITGB8, ITM2A, ITM2C, ITPR2, JAML, JAZF1, JUP, KANK1, KAZN, KCNA3, KCNC3, KCNE1, KCNE5, KCNH2, KCNH3, KCNH8, KCNJ2, KCNK10, KCNK17, KCNK6, KCNMB1, KCNN2, KCNQ1, KCNQ5, KCTD12, KCTD17, KDM5B, KEL, KIAA1549, KIF16B, KIF1C, KIF26B, KIF7, KIT, KLF4, KLHL13, KLHL23, KLHL30, KLHL33, KLK1, KLRG2, KRABD2, KRT17, KRT18, KRT23, KYNU, LAMA5, LAMB2, LAMB3, LAMP5, LAPTM4B, LDLR, LDLRAD3, LFNG, LGALS1, LGALS2, LGALS3, LGSN, LHFPL2, LHX6, LILRA1, LILRA2, LILRA5, LILRA6, LILRB1, LILRB2, LILRB3, LILRB4, LMNA, LMX1B, LOC102723475, LONRF3, LOX, LOXL4, LPAR3, LPL, LPO, LRG1, LRP1, LRP12, LRP4, LRP5, LRP6, LRRC25, LRRK2, LSP1, LST1, LTBP1, LY86, LY96, LYNX1, LYST, LYZ, MACC1, MACIR, MACROH2A2, MAFB, MAMDC2, MAN1A1, MAN1C1, MAP1A, MAP1LC3A, MAP7, MAPK12, MARCHF1, MARCHF9, MARCKS, MARCO, MAST4, MCEMP1, MCF2L, MCOLN2, MCTP2, MDFI, MDGA1, MDK, ME3, MED12L, MEFV, MEGF6, MEIS1, MEST, METRNL, MEX3B, MFAP4, MFSD2A, MFSD2B, MGST1, MICAL1, MICU3, MILR1, MLC1, MLLT11, MLNR, MMP17, MMP19, MMP2, MMP28, MN1, MNMIP1, MOCS1, MORC4, MPEG1, MPL, MPO, MPP7, MPPED2, MPV17L, MPZL2, MRAS, MROH7, MS4A14, MS4A2, MS4A4A, MS4A4E, MS4A6A, MS4A7, MSI2, MSR1, MT1E, MT1F, MT1G, MT1H, MT1X, MTARC1, MTMR11, MTSS2, MTURN, MVP, MX2, MYBPH, MYCL, MYCN, MYO18B, MYO1C, MYO1E, MYO5C, MYO7A, MYOF, MYOZ3, NAALADL2, NACC2, NAGA, NAIP, NAMPT, NBL1, NCAM1, NCAM2, NCF1, NCF2, NCOA7, NDRG2, NDST3, NECTIN4, NEDD4, NEDD9, NEK5, NEUROG3, NFAM1, NHS, NHSL2, NHSL3, NIBAN2, NID1, NINJ1, NKX2-3, NKX3-1, NLRC3, NLRC4, NLRP12, NMUR1, NOD2, NOG, NOS3, NPM2, NPR3, NPW, NR5A1, NRBP2, NRG4, NRGN, NT5M, NTN1, NTNG1, NTNG2, NTRK1, NUAK2, NUDT14, OAS1, OASL, OBSL1, ODAD3, OLFML2A, ONECUT2, OPLAH, OR10Z1, OR14L1, OR2L13, OR2L2, OR2T8, OR2W3, OSBPL3, OTOA, OTOF, P2RX5, P2RX7, P2RY1, P2RY2, P2RY6, PADI2, PADI6, PAK1, PALD1, PALLD, PALM, PBX3, PCDHB14, PCDHGA6, PCDHGB3, PCSK5, PDE1B, PDE3A, PDE4A, PDE6B, PDGFC, PDK4, PDZD7, PDZD8, PEAK3, PECAM1, PECR, PELI3, PENK, PFKFB4, PGBD1, PHACTR3, PHLDA1, PHLDA2, PI4K2A, PID1, PILRA, PKD2, PKIB, PLA2G2C, PLA2G2D, PLA2G2F, PLAAT3, PLAGL1, PLAUR, PLBD1, PLCB1, PLCD1, PLCH1, PLD2, PLD3, PLD4, PLEC, PLEKHA5, PLEKHH1, PLIN5, PLPPR2, PLXNB1, PMM1, PNOC, PNPLA1, POGLUT2, POPDC1, POU2F2, POU4F1, PPARD, PPARG, PPARGC1A, PPBP, PPFIA4, PPFIBP2, PPM1H, PPM1M, PPP1R27, PPT2, PRDM11, PRDM5, PRELID2, PRKCA, PRKCD, PRKCQ, PRKG2, PRLR, PRODH, PROM1, PROSER2, PRR15, PRR16, PRRT4, PRSS57, PSAP, PSD2, PSRC1, PTAFR, PTGDR2, PTH2R, PTK6, PTK7, PTPN14, PTPRD, PTPRJ, PTPRN2, PTPRO, PTPRU, PTX4, QPRT, RAB11FIP1, RAB11FIP5, RAB31, RAB39A, RAB7B, RAMP1, RASSF4, RAVER2, RBM47, RBPMS, RCN3, RECK, RELL2, RET, REXO5, RGL3, RHBDF2, RHEX, RHOBTB3, RHOH, RHOU, RIN1, RIN2, RMDN2, RNF175, ROBO4, RSPH1, RTKN, RTL8A, RTL8C, RTN1, RTN4R, RUBCNL, RUFY4, RXFP2, RXRA, RYR3, S100A10, S100A11, S100A12, S100A4, S100A6, S100A8, S100A9, S100Z, S1PR3, SACK1H, SAGE1, SAMD11, SAMHD1, SAPCD2, SASH1, SATB2, SCARA5, SCIMP, SCML1, SCML2, SCN4B, SCPEP1, SCUBE1, SDC2, SDC3, SDC4, SDK2, SECTM1, SEL1L2, SEL1L3, SELENOP, SEMA4A, SEMA6B, SEPTIN10, SEPTIN11, SERINC2, SERPINB2, SERPINB8, SERPING1, SERPINI2, SETD7, SEZ6L, SGCB, SGMS2, SGSH, SH2B2, SH3BP5, SHANK3, SHD, SHF, SHISA4, SHROOM1, SHTN1, SIGLEC1, SIGLEC10, SIGLEC11, SIGLEC7, SIGLEC9, SIMC1, SIRPA, SIRPB1, SIRPD, SKIDA1, SLA2, SLAMF9, SLC10A5, SLC11A1, SLC12A2, SLC12A8, SLC12A9, SLC15A3, SLC16A3, SLC16A6, SLC17A9, SLC18A2, SLC22A15, SLC24A3, SLC25A29, SLC26A11, SLC27A2, SLC27A6, SLC2A6, SLC2A9, SLC35G1, SLC35G2, SLC37A2, SLC43A2, SLC44A1, SLC45A3, SLC46A2, SLC47A1, SLC4A3, SLC52A3, SLC67A1, SLC6A12, SLC7A7, SLC8A1, SLC8A3, SLC9A7, SLCO5A1, SLIT1, SLITRK4, SMAD1, SMARCD3, SMCO4, SMIM24, SMO, SMPDL3A, SNPH, SNX10, SNX21, SNX24, SORCS1, SORCS2, SORT1, SOWAHC, SOX4, SOX5, SPACA9, SPARC, SPATS2L, SPINT1, SPIRE1, SPNS2, SPOCK1, SPOCK3, SPR, SPRY1, SPRY2, SPTA1, SPTBN2, SPTLC3, SRGAP1, SRGAP2, SRGAP2B, SRSF12, SSBP2, ST14, ST18, STAM, STAP1, STARD9, STEAP4, STK32B, STMN3, STON2, STS, STX11, STX1A, STXBP5, STYXL2, SUCLG2, SUCNR1, SULF2, SULT1C4, SV2A, SVOPL, SYCP2, SYT17, SYT3, TAL1, TASL, TBC1D12, TBC1D16, TBC1D8, TBC1D9, TBXA2R, TCEAL4, TCF23, TDRD7, TENM4, TESPA1, TEX9, TFDP2, TFEB, TFPI, TGFB1I1, TGFBI, TGM5, THBD, THBS1, THBS4, THSD7A, TIE1, TIFAB, TIGAR, TKTL1, TLDC2, TLE6, TLR4, TLR5, TLR7, TLR8, TM4SF1, TMEM121B, TMEM132A, TMEM150B, TMEM17, TMEM170B, TMEM176A, TMEM176B, TMEM178A, TMEM220, TMEM255A, TMEM278, TMEM38A, TMEM44, TMEM63C, TMEM64, TMIGD2, TMT1B, TMTC1, TNF, TNFAIP2, TNFRSF19, TNFRSF1B, TNFRSF21, TNFRSF9, TNFSF10, TNFSF12, TNFSF13B, TNFSF14, TNFSF15, TNFSF9, TNNI2, TNNT1, TNNT3, TNS3, TOX, TOX2, TP53I11, TP53INP2, TPPP3, TPRG1, TPSAB1, TPSB2, TPSD1, TRAF5, TREM1, TRH, TRIM58, TRIM6, TRIM7, TRIM71, TRPM4, TRPV4, TSC22D1, TSHZ3, TSKS, TSPAN13, TSPAN7, TSPO, TTC23, TTC24, TTC7B, TTC9, TTLL10, TTLL6, TUBA4A, TXNRD3, TYMP, TYROBP, UBXN10, UBXN11, UGGT2, UGT2B11, UGT2B28, UGT3A2, ULBP2, ULBP3, UMODL1, UNC119, UNC5A, UNC5C, UNC93B1, UPB1, UPK3A, UPP1, UTF1, VANGL2, VAT1L, VAV2, VCAN, VDR, VENTX, VLDLR, VN1R1, VNN1, VNN2, VPREB1, VSIG2, VSIR, WARS1, WASF1, WDR31, WDR49, WFDC1, WIPF3, WNT10B, WNT6, WSCD1, WT1, WWC1, YES1, ZBED3, ZBTB16, ZBTB46, ZBTB8A, ZC3H12C, ZC3HAV1L, ZCCHC18, ZCCHC24, ZEB1, ZFP30, ZFP36, ZFTA, ZG16B, ZMYND15, ZNF112, ZNF135, ZNF229, ZNF256, ZNF257, ZNF285, ZNF30, ZNF329, ZNF382, ZNF385A, ZNF385C, ZNF385D, ZNF391, ZNF415, ZNF439, ZNF443, ZNF471, ZNF486, ZNF492, ZNF493, ZNF496, ZNF503, ZNF532, ZNF550, ZNF571, ZNF607, ZNF608, ZNF610, ZNF626, ZNF660, ZNF662, ZNF667, ZNF677, ZNF681, ZNF682, ZNF70, ZNF703, ZNF704, ZNF711, ZNF726, ZNF727, ZNF730, ZNF737, ZNF792, ZNF793, ZNF804A, ZNF827, ZNF852, ZNRF1, ZSCAN18

Column: pnas.2211429119.sd05.xlsx-G7_REST-Dataset_S6_Differentially_expressed_genes_in_G1-G8
Caption: Dataset S05 (XLSX)  Click here for additional data file
Genes (1231): A2M, ABCA13, ABCB1, ABCC3, ABI2, ABI3, ABLIM1, ABTB2, ACAT1, ACBD7, ACE, ACKR2, ACKR3, ACSM1, ACSM3, ACSS3, ACVR2B, ACVRL1, ACY3, ADA, ADA2, ADAM8, ADAMTS1, ADAMTS10, ADAMTS14, ADAMTS2, ADAMTS5, ADAMTS7, ADAP2, ADCY1, ADCY2, ADCY3, ADGRA3, ADGRD2, ADGRE1, ADGRG6, ADM, ADRA2A, ADRB2, AEBP1, AFDN, AFF3, AGTRAP, AGXT, AIF1L, AJUBA, AKAP7, AKT3, ALOX15, ALOX5, ALS2CL, AMOTL1, ANGPTL6, ANK3, ANKRD7, ANKS6, ANO5, ANPEP, ANXA2R, ANXA3, ANXA5, APBA1, APCDD1, APOL3, APOL4, APP, ARAP2, ARAP3, ARHGAP10, ARHGAP22, ARHGAP24, ARHGAP31, ARHGAP32, ARHGEF10L, ARHGEF12, ARMC9, ARMH4, ARPP21, ASB2, ASB9, ASPNAT, ATAD3C, ATN1, ATP10A, ATP1B1, ATP8A2, ATP8B4, ATRNL1, AVPR1A, AVPR1B, AXL, AZIN2, B3GALT1, B3GNT7, BAALC, BAHCC1, BAMBI, BANK1, BCL2A1, BCL2L10, BCL2L11, BCL6B, BEND6, BEX1, BEX3, BICC1, BIK, BIN1, BLNK, BLVRA, BMPR1A, BMX, BPI, BRINP2, BRSK2, BST1, BST2, BTNL8, C12orf42, C19orf38, C1QA, C1QB, C1QL1, C1orf115, C1orf141, C1orf198, C2CD4B, C3orf80, C4BPA, C5AR1, C5AR2, CA4, CA5B, CA8, CACHD1, CACNA1C, CACNA2D3, CACNB3, CALCRL, CALHM6, CALN1, CAMK2D, CAMKV, CAMP, CARD10, CASP3, CAT, CAVIN1, CAVIN2, CBLN2, CBR1, CCDC136, CCDC169, CCDC3, CCDC40, CCDC85A, CCL1, CCL3, CCL3L1, CCL4, CCL4L2, CCL5, CCN2, CCN3, CCNA1, CCND1, CCR1, CCR2, CCR5, CD101, CD14, CD163, CD177, CD180, CD1C, CD1D, CD1E, CD200, CD209, CD226, CD24, CD248, CD300C, CD300E, CD300LB, CD34, CD36, CD40, CD48, CD52, CD7, CD72, CD74, CD79A, CD79B, CD93, CD96, CDA, CDC42EP1, CDCA7, CDCA7L, CDCP1, CDH2, CDH26, CDH4, CDH5, CEACAM19, CEACAM21, CEACAM3, CEACAM4, CEACAM6, CEACAM8, CEBPD, CEL, CELSR1, CEP70, CERS1, CETP, CFAP69, CFD, CFH, CHCHD10, CHGB, CHIC1, CHRNA6, CHRNB4, CHST15, CIBAR1, CIITA, CLDN10, CLEC10A, CLEC2L, CLEC4D, CLEC4E, CLEC5A, CLEC7A, CLEC9A, CLGN, CLSTN3, CLTCL1, CMTM2, CNNM1, CNTN1, COL17A1, COL23A1, COL28A1, COL2A1, COL4A5, COL4A6, COL6A3, COL6A5, COL6A6, COL8A2, CORO1A, COTL1, CPA3, CPA6, CPAMD8, CPD, CPNE3, CPNE7, CPNE8, CPQ, CR1, CRACDL, CRHBP, CRISP3, CRISPLD1, CRMP1, CROCC2, CRY1, CRYBB1, CSRP2, CTDSPL, CTSG, CTSH, CTTNBP2NL, CUX2, CXCL1, CXCL12, CXCL16, CXCL3, CXCR2, CYBB, CYP1B1, CYSLTR2, CYTL1, CYYR1, DACH1, DACT1, DAGLA, DAPK2, DAPP1, DBN1, DCBLD2, DCLK2, DDIT4L, DDO, DEFB1, DGAT2, DGKH, DHRS3, DIRAS3, DLG5, DLGAP2, DLGAP3, DLK1, DLX4, DMXL2, DNAH10, DNAH11, DNAH8, DNAJC6, DNASE1L3, DNM1, DOC2A, DOC2B, DOCK1, DOCK10, DOK1, DOK2, DOK3, DPP10, DPPA4, DPY19L2, DPYSL2, DPYSL3, DSC2, DSEL, DSG2, DST, DTNA, DUSP10, DUSP2, DYSF, DYTN, DZIP1, ECHDC3, EFCAB6, EGFL7, EGLN1, ELL2, ELOVL7, EMILIN1, ENC1, EPB41L2, EPGN, EPHB2, EPOP, EPS8, EPSTI1, EPX, EREG, ESAM, EVC, EVC2, F13A1, F2RL1, F2RL3, F3, FAM110B, FAM124A, FAM174B, FAM227A, FAM43A, FAT1, FBLN2, FBLN5, FBP1, FCAR, FCER1G, FCER2, FCGR2A, FCGR3B, FCGRT, FCHO1, FCN1, FER1L6, FERMT1, FGD2, FGD4, FGD5, FGF10, FGF17, FGF18, FGFR1, FGFRL1, FGL2, FGR, FLT4, FOLR3, FOXC1, FOXF2, FOXO1, FPR1, FPR2, FRMD4B, FRMD6, FTO, FXYD6, FZD3, FZD6, G0S2, GABRE, GALC, GAS2L1, GATA2, GBP1, GBP4, GCGR, GCSAM, GGT1, GGTA1, GIMAP4, GIMAP7, GIMAP8, GIPC3, GLP1R, GLT1D1, GNAI1, GNG11, GNG2, GNG4, GNGT2, GNPDA1, GOLGA8B, GP9, GPA33, GPAT3, GPBAR1, GPC2, GPC4, GPC6, GPHN, GPR12, GPR173, GPR27, GPR65, GRAP2, GRK5, GSN, GSTM5, GTSF1, GUCY1B1, GULP1, GYG2, GYPC, H2BC10, H2BC18, H2BC21, H2BC4, H2BC9, H4C5, H4C6, HAL, HAVCR2, HCK, HDAC9, HDC, HDGFL3, HENMT1, HHAT, HHIP, HIC1, HK3, HLA-B, HLA-DMA, HLA-DMB, HLA-DOA, HLA-DPA1, HLA-DPB1, HLA-DQA1, HLA-DQA2, HLA-DQB1, HLA-DQB2, HLA-DRA, HLA-DRB1, HLA-DRB5, HLA-F, HMGB3, HMOX1, HNRNPLL, HOMER3, HOXA1, HOXA10, HOXA11, HOXA13, HOXA2, HOXA3, HOXA4, HOXA5, HOXA6, HOXA7, HOXA9, HOXB2, HOXB3, HOXB4, HOXB5, HOXB6, HOXB7, HOXB8, HOXB9, HPGD, HPGDS, HPSE, HSPA6, HTATIP2, HTR1B, HTR1F, HVCN1, ICAM1, ICAM5, IER3, IFI16, IFI27, IFI30, IFI44L, IGF2BP3, IGFBP2, IGFBP4, IGSF10, IGSF6, IL10RA, IL12A, IL12RB1, IL12RB2, IL15, IL16, IL1R2, IL1RN, IL2RG, IL31RA, ILDR2, INAVA, INPP4B, IPCEF1, IQCK, IRAG1, IRF8, IRX3, IRX5, ITGA2, ITGA2B, ITGAL, ITGAM, ITGB3, ITGB4, ITGB8, JAG1, JAML, JHY, KCNA3, KCNC3, KCNE5, KCNJ6, KCNK1, KCNMB1, KCTD12, KHDRBS2, KHDRBS3, KIAA0930, KIAA1958, KIF17, KIF26B, KIRREL1, KIRREL3, KLF11, KLF5, KLHDC7B, KLHL33, KRABD2, KREMEN1, KRT18, KRT23, KRT8, KYNU, L3MBTL4, LAMA3, LAMA5, LAMC3, LAMP5, LAPTM4B, LARP6, LAX1, LCA5, LCN2, LDHD, LDLRAD2, LDLRAD3, LDLRAD4, LDLRAP1, LGALS12, LGALS2, LGALS3, LGALS3BP, LGMN, LGR4, LGSN, LHFPL2, LHFPL6, LIFR, LILRA5, LILRB1, LILRB2, LILRB4, LIMS2, LIN7A, LIPC, LIPN, LMX1B, LOXHD1, LOXL3, LPAR3, LPAR6, LPCAT1, LPL, LRATD1, LRP1, LRP3, LRP6, LRRC17, LRRC25, LRRC32, LRRC49, LRRC75B, LRRK2, LSP1, LTBP1, LTF, LTK, LUM, LY6E, LY86, LY9, LYPD6, LYPD6B, LYZ, LZTS1, M1AP, MACROD2, MAEL, MAFB, MAGI2, MAMDC2, MAN1C1, MANSC1, MAOA, MAP1A, MAP3K20, MAP3K8, MAP7, MARCHF1, MARCO, MARVELD2, MAS1, MATCAP2, MCAM, MCEMP1, MDFI, MDFIC, MDGA1, ME1, MEF2C, MEFV, MEIS1, MEIS2, MEX3A, MEX3B, MFGE8, MGAM, MGLL, MGMT, MICAL1, MICAL2, MICU3, MLLT11, MLLT3, MMP2, MMP28, MMRN1, MN1, MOB3B, MPEG1, MPL, MPP3, MPV17L, MPZL2, MRAS, MRC1, MREG, MS4A3, MS4A4E, MSI2, MSLN, MSR1, MT1E, MT2A, MTARC2, MTCL1, MTMR11, MUC19, MX1, MYCL, MYCN, MYCT1, MYO10, MYO18B, MYO1B, MYO1E, MYO7A, MYO7B, MYOF, NAALADL1, NAP1L2, NAV1, NAV3, NBEA, NBL1, NCF1, NCF2, NCR2, NEDD9, NEGR1, NEK10, NETO1, NETO2, NEU4, NEURL1, NEURL1B, NEXN, NFAM1, NHERF2, NHSL1, NIBAN1, NIBAN3, NID1, NKD2, NKX2-3, NKX3-1, NLRC4, NLRC5, NLRP12, NMUR1, NOTCH3, NPDC1, NPHP1, NPL, NPM2, NPR3, NPTX1, NPTX2, NR5A1, NRG4, NRGN, NRP1, NRP2, NRXN2, NT5DC3, NT5E, NTSR1, NUAK2, OAS2, OASL, OBSCN, OBSL1, OCLN, OGFRL1, OLFM4, OLFML3, OLR1, ONECUT3, OPHN1, OSCAR, OTOF, OTUD1, OTULINL, P2RY13, P3H3, PABPC4L, PACSIN1, PADI2, PADI4, PAG1, PAIP2B, PAK1, PAK6, PALD1, PALM, PAPSS2, PAQR5, PARD3, PAWR, PAX5, PBX3, PCCA, PCDH9, PCDHB13, PCDHB14, PCOLCE2, PDE1C, PDE2A, PDE4A, PDGFD, PDK4, PDLIM1, PDZD7, PEAR1, PECAM1, PECR, PF4, PFKFB2, PFKFB4, PGAP1, PGF, PGLYRP1, PHGDH, PHKA1, PHLDA1, PHOSPHO1, PI15, PIEZO2, PIK3R5, PIP5K1B, PITPNC1, PITPNM1, PKIA, PKLR, PKP2, PLA2G7, PLAAT4, PLAG1, PLBD1, PLCH1, PLD2, PLD4, PLEKHA6, PLEKHG3, PLPPR3, PLS1, PLVAP, PLXNB1, PLXNC1, PMEPA1, PMP22, PNMA5, PNMT, POLR1F, POMC, PON2, POSTN, POU2F2, PPARGC1A, PPBP, PPFIBP1, PPP1R14A, PPP1R26, PPP1R9A, PREX2, PRG3, PRICKLE1, PRKAR2B, PRKCA, PRKCH, PRKCZ, PRL, PRLR, PRODH, PROK2, PROM1, PROSER2, PRR16, PRR5L, PSD2, PSMB9, PTAFR, PTGER3, PTGFR, PTGFRN, PTGIR, PTGS2, PTH2R, PTK2, PTPN14, PTPRB, PTPRD, PTPRF, PTPRH, PTPRJ, PTPRM, PTPRO, PTPRS, PTX4, PURG, PVR, PXDN, PYHIN1, QPCT, QPRT, RAB23, RAB31, RAB3C, RAB9B, RALGPS2, RAMP1, RASAL2, RASGEF1A, RASGRF1, RASGRP3, RASSF8, RBFOX2, RBM47, RBMS2, RBP7, RBPMS2, RCN3, RETN, RETREG1, RFPL4A, RFX8, RGL1, RGL4, RGMA, RGS10, RGS2, RHBDF2, RHEX, RHOBTB1, RHOH, RHPN1, RIMKLA, RIN2, RNF144B, RNF217, ROBO1, ROBO3, ROBO4, ROGDI, RPL39L, RTL8C, RUNX3, RUSC2, RYR1, S100A12, S100A16, S100A4, S100A8, S100A9, S100B, S100P, S100Z, S1PR3, SACK1A, SAMD12, SAMD4A, SAMHD1, SARDH, SCARA3, SCARF1, SCD5, SCG2, SCHIP1, SCIMP, SCN1B, SCN8A, SCN9A, SCPEP1, SCRN1, SCUBE3, SDC4, SDK2, SDSL, SECTM1, SELENOP, SELL, SEMA3A, SEMA4A, SEMA4C, SEMA5A, SERPINA1, SERPINB2, SERPINB6, SERPINB9, SERPINE2, SERPINF1, SERPINI1, SERTM2, SETBP1, SEZ6L2, SFMBT2, SGCB, SGPP2, SGSH, SH2D1A, SH3BGRL2, SH3GL3, SH3RF3, SH3TC1, SHANK1, SHANK3, SHISA2, SHISAL2A, SHROOM4, SHTN1, SIAE, SIGLEC1, SIGLEC10, SIGLEC9, SIPA1L2, SIRPB1, SKAP1, SKIDA1, SLAMF6, SLC11A1, SLC15A3, SLC16A6, SLC16A9, SLC22A10, SLC24A3, SLC26A11, SLC27A6, SLC28A3, SLC29A4, SLC2A6, SLC35G1, SLC37A2, SLC44A2, SLC45A3, SLC4A3, SLC4A7, SLC52A3, SLC5A9, SLC6A13, SLC7A2, SLC7A7, SLCO4C1, SLCO5A1, SLFN13, SLPI, SMAD7, SMAGP, SMO, SNCAIP, SNX33, SORT1, SOWAHD, SOX13, SOX4, SP140, SPA17, SPAG16, SPARC, SPATA18, SPATA6, SPIB, SPINK2, SPINT2, SPNS2, SPP1, SPRY1, SPRY4, SPTLC3, SRGAP1, SRGAP3, ST14, ST6GALNAC3, ST7, ST8SIA6, STAB1, STARD8, STEAP4, STK32B, STK33, STOM, STOX2, STX11, STXBP1, STYXL2, SULT1C4, SUSD3, SYDE1, SYTL4, TACSTD2, TAMALIN, TANC1, TANC2, TARM1, TBC1D16, TC2N, TCEA3, TCEAL9, TDRD9, TEAD3, TENM1, TENT5A, TESC, TGFA, TGFBI, TGM5, THAP10, THBS1, THEMIS2, TIAM1, TIFAB, TIMD4, TIMP3, TINAGL1, TKTL1, TLCD5, TLDC2, TLR1, TLR10, TLR7, TLR8, TMEM178A, TMEM38A, TMEM8B, TMIE, TMIGD2, TMSB15B, TNF, TNFAIP6, TNFRSF19, TNFRSF25, TNFSF12, TNFSF8, TNNI2, TNNT1, TNR, TNS2, TOM1L1, TOP1MT, TP53I11, TP53INP2, TP63, TPBG, TPD52, TPST1, TREML1, TRH, TRIB2, TRIM2, TRIM71, TRIM72, TRIM9, TRO, TRPM6, TRPS1, TRPV2, TRPV3, TSKS, TSLP, TSPAN12, TSPAN13, TSPAN33, TSPAN7, TSPAN9, TTC27, TTC29, TTC9, TTLL6, TUBA4A, TWIST1, TXLNB, UBE2E2, UGGT2, UGT2B11, UGT2B28, UMODL1, UNC13B, UNC79, UNC93B1, UNCX, UPK3A, UPP1, USP18, USP44, USP54, VANGL1, VANGL2, VASH2, VCAM1, VCAN, VEGFA, VENTX, VIPR1, VSIG2, VSIG4, VSTM1, VWA1, VWA5A, WDFY3, WDR86, WFDC1, WIPF3, WNT7B, WT1, XG, XKR5, XPA, ZAP70, ZBED2, ZC3H12C, ZCCHC12, ZCCHC18, ZDHHC11B, ZFHX3, ZFP36, ZFP36L1, ZFYVE9, ZMYND15, ZNF112, ZNF185, ZNF205, ZNF219, ZNF334, ZNF366, ZNF385A, ZNF462, ZNF467, ZNF503, ZNF521, ZNF532, ZNF595, ZNF648, ZNF662, ZNF667, ZNF703, ZNF711, ZNF853, ZSCAN23, ZSWIM5
